Paper: PMC9209736
Source: Rummagene, which extracts columns of genes from supplementary tables. Genes are given as human symbols even where the study used another organism, and not in the table's order.

Column: fonc-12-925653.nxml--Gene_name
Caption: MA, USA. Primers and the number of PCR reaction cycles used were listed in **Table 1**  Primers were used in this studyATF1ATF3ATF4ATF5ATF6CHOPeIF2aXBP1TOM20mtTFAPGC-1αParkinTFEBAMPKp70S6K18S
Genes (9): ATF3, ATF4, TOMM20, DDIT3, TFEB, ATF6, XBP1, ATF1, ATF5
